Paper: PMC13696845
Source: Rummagene, which extracts columns of genes from supplementary tables. Genes are given as human symbols even where the study used another organism, and not in the table's order.

Column: CAM4-15-e72427-s002.xls-Table_S2-Supplementary_Table_2_Prognostic_importance_ranking_of_morphology-associated_genes_by_Random_Survival_Forest_analysis
Genes (668): AARS1, ABI3, ABLIM1, ACTL6A, ACTN1, ADAP2, ADCY9, AFTPH, AGFG2, AGO1, AGO4, AGPAT4, AHSA1, AIFM2, AIP, AKNA, ALCAM, ALDH1B1, ALDOC, ALOX12B, ALOXE3, AMIGO2, AMPD3, ANAPC16, ANAPC2, ANKRD22, ANKRD65, ANP32A, ANP32B, APBA3, APBB1IP, APC, APH1A, APOBEC3D, APOL4, ARB2A, ARHGAP30, ARHGAP4, ARHGEF11, ARHGEF16, ARHGEF19, ARHGEF25, ARID2, ARSJ, ASF1B, ASNS, ASPSCR1, ASXL2, ATE1, ATG4D, ATP1B3, ATP5F1E, ATP5MJ, ATRAID, AURKAIP1, AXL, BABAM2, BARX1, BATF, BCAS2, BCAT2, BCL6, BCOR, BICRAL, BNIPL, BRD4, BUB1B, C1orf115, C2orf76, CABIN1, CACYBP, CAMSAP1, CASP4, CASP9, CAV1, CAVIN1, CBFA2T2, CBX5, CBX7, CC2D1A, CCDC120, CCDC93, CCL5, CCND1, CD151, CD27, CD38, CD5, CD8A, CDC37L1, CDH3, CDSN, CEBPZOS, CEP192, CEP350, CEP68, CERCAM, CERK, CETN2, CHEK2, CHERP, CHMP7, CHPF, CHTF18, CIC, CILK1, CINP, CISD2, CKS1B, CLIC6, CNFN, CNST, CNTRL, COA1, COA8, COMMD8, COPS9, CORO1C, COX16, COXFA4, COXFA4L2, CPEB2, CRB3, CROCC, CSAD, CSF2RB, CSTA, CSTB, CTLA4, CUEDC1, CUL9, CXCL11, CXCR3, CYB561D1, CYP2C18, CYP4X1, CYSTM1, CYTH4, DAD1, DCP1A, DEFB4A, DENND1C, DENND2D, DENND4B, DESI2, DGCR8, DHX34, DIPK2A, DLG3, DLG5, DLX3, DOC2B, DOT1L, DPM2, DRG1, DSC2, DSG2, DSG3, DSP, DUOX1, DUOXA1, DUS3L, DUSP16, DUSP9, DYNC2I2, EAF2, ECHDC2, EEIG1, EEIG2, EGLN2, EIF1, EIF2AK4, EIF3B, EIF4A2, EIF4EBP3, ELAVL1, ELK4, EMILIN2, ENO2, ENTPD4, EPB41, EPS8L1, ERH, ESRP2, ETV5, ETV6, EVPL, EXOSC9, FAM117B, FAM171A1, FAM241B, FAM3B, FBXL17, FBXO9, FERMT3, FGFR2, FHL3, FHOD1, FIBP, FKBP10, FKBP14, FMNL1, FOSL1, FOXP4, FSCN1, FSTL3, FUCA1, FUZ, FXYD5, FZD2, GALM, GAREM1, GATM, GBP2, GBP4, GBP5, GBP6, GGA2, GLRX5, GLTP, GMIP, GNAI2, GOLM1, GPATCH8, GPC1, GPN3, GPR15LG, GPSM3, GPX2, GZMB, GZMH, H2AZ1, H6PD, HAX1, HDGFL3, HDHD5, HERC1, HIBADH, HIVEP2, HMGA2, HMGN2, HNRNPH1, HNRNPM, HOOK2, HS1BP3, HSH2D, HTR7, HTRA3, IFFO2, IFI27, IFT122, IFT140, IGSF9, IL34, IL36RN, ILF3, ING1, INPP5D, INSR, INTS10, INTS14, INTS9, IRF2BP1, ISG20, ISLR, ITGA3, ITGA5, ITGAL, ITGB2, IVL, JPT1, KANSL1, KAT2B, KAT6A, KCNAB2, KCTD20, KDELR2, KDM4B, KDM7A, KIF13B, KITLG, KLF11, KLHL26, KLK11, KLK12, KMT2C, KMT2D, KMT2E, KNTC1, KRI1, KRT16, LAG3, LAMC2, LAPTM4B, LGALS8, LGALS9, LIMA1, LIN54, LMTK3, LONRF1, LRP12, LSM5, LYPD3, LYPD5, MACF1, MAD1L1, MAFB, MAN2A2, MANSC1, MAP3K14, MAP4K1, MARCHF2, MARCHF8, MARF1, MAST4, MAU2, MBTD1, MDM4, MEAK7, MET, MFHAS1, MFSD6, MGA, MGAT3, MGRN1, MICAL2, MIMS1, MLLT1, MLLT6, MNAT1, MPEG1, MRPL21, MRPL33, MRPL47, MRPS14, MRPS23, MRPS24, MRPS5, MSH6, MSL2, MT2A, MTFP1, MTHFD2, MTMR12, MTUS1, MTX1, MUC4, MUTYH, MYL12B, MYL9, MYO1F, N4BP3, NAPA, NCBP2, NCOA1, NDEL1, NDFIP2, NDUFA12, NDUFB1, NDUFB3, NDUFV1, NEDD8, NEK2, NEK6, NENF, NFATC3, NFIC, NINJ1, NKG7, NLRC5, NME1, NOTCH3, NRF1, NT5C2, NTRK2, NUF2, NUP210, NUP43, OCIAD2, ORC1, P2RY1, P4HA1, PALMD, PAN2, PANX2, PARD3, PARK7, PARS2, PARVA, PARVB, PAX9, PCBD1, PCM1, PDGFA, PDIK1L, PES1, PEX1, PEX19, PHF1, PHF6, PHIP, PHLDB2, PIGC, PIK3R3, PIMREG, PIN4, PITX1, PLA2G4E, PLA2G4F, PLEK2, PLEKHA7, PLEKHO1, PLOD1, PLPP3, PMEPA1, POGZ, POU3F1, PPARA, PPFIBP2, PPM1M, PPP6R2, PPT1, PPT2, PRDM1, PREB, PREX1, PRKCSH, PRKX, PRNP, PRPSAP1, PRRC2B, PSMB10, PSMB4, PSRC1, PTPRJ, PTPRS, PUM2, PXMP2, PYGL, RAB11B, RAB13, RAB3D, RAB3IL1, RAB6B, RAB9A, RABEPK, RABGAP1L, RAD54L2, RALGAPA2, RAPGEF5, RASAL3, RASGRP1, RAVER1, RAVER2, RBBP4, RBM14, RBM15, RBM33, RBX1, RCCD1, REC8, RECQL5, RELB, REPIN1, RERE, REV1, RFC4, RFX1, RFX5, RGS12, RHEB, RHOG, RIBC2, RIPOR1, RMI2, RNF113A, RNF169, RNF39, RPA2, RPL36AL, RPRD2, RPS26, RPS29, RSBN1L, RTL8B, RUBCN, S100A7A, S100PBP, S1PR2, SACK1B, SACK1C, SACK1E, SACK1G, SAFB2, SAMHD1, SAP30L, SART3, SBNO1, SBSN, SDCBP2, SDHB, SDR9C7, SDSL, SEC62, SECTM1, SELENOI, SEMA4A, SEMA4D, SERINC5, SERPINB5, SERPINH1, SESN1, SETD1B, SFMBT1, SFT2D2, SGF29, SH2D3C, SH2D5, SHISA4, SIGIRR, SINHCAF, SIX1, SLC10A6, SLC15A3, SLC25A17, SLC25A23, SLC25A4, SLC29A3, SLC31A2, SLC35B1, SLC44A2, SLC44A4, SLC45A4, SLC9A8, SLIRP, SMARCA2, SMARCA4, SMC3, SMG6, SMG9, SNAI2, SNAP47, SNRPD3, SNRPE, SNU13, SOX21, SP1, SPINK6, SPINK7, SPOCK2, SPOP, SPRR1A, SPRR2A, SPRR2B, SPRR2D, SPRR2E, SRP9, SRRT, SSR2, ST13, STAT5A, STK40, STX19, SYMPK, SYNRG, TACO1, TAF13, TAGLN, TAP1, TARBP1, TBL1X, TBPL1, TCEA3, TCHP, TCTN3, TEKTIP1, TET3, TGFBI, THSD1, THUMPD2, TIFA, TIMELESS, TIMM22, TLCD1, TMED4, TMEM106B, TMEM129, TMEM131, TMEM140, TMEM150C, TMEM175, TMEM35B, TMEM63A, TMEM79, TMEM9, TMLHE, TMPRSS4, TNFRSF1B, TNKS, TOE1, TOMM20, TOMM22, TPD52L2, TRAF1, TRIM29, TSC2, TSPAN10, TTC13, TTC22, TTLL1, TUBA1C, TUBB, TUBB6, TXLNA, TXNRD1, TYK2, TYMP, TYSND1, UBA7, UBE2T, UBOX5, UCHL3, UNC50, UQCR10, USP19, USP34, USP54, USP6NL, UTRN, UXS1, VAV1, VCL, VEGFC, VKORC1, VSIG10L, WAS, WASF2, WDR62, WDR72, WDR90, WDTC1, WEE1, WFDC12, XAF1, YIF1A, YTHDC2, ZBTB18, ZBTB21, ZBTB48, ZDHHC4, ZMIZ1, ZNF292, ZNF302, ZNF362, ZNF384, ZNF398, ZNF440, ZNF48, ZNF507, ZNF589, ZNF641, ZNF672, ZNF689, ZNF710, ZNF747, ZNF764, ZNF791, ZYG11B

Column: CAM4-15-e72427-s002.xls-Table_S3-Supplementary_Table_3_Summary_of_the_32-gene_morphology-guided_prognostic_signature_MGP_HNSC32
Genes (32): ACTL6A, AGO4, AIP, ARHGAP30, ASXL2, ATG4D, ATP5MJ, ATRAID, CASP4, CDH3, COX16, COXFA4, DGCR8, ELAVL1, HIVEP2, HSH2D, HTR7, MARCHF8, MSL2, MUTYH, PAN2, PES1, PHF6, PLPP3, PUM2, RAB3D, RAB3IL1, SIGIRR, SLC15A3, SLC44A4, TUBB, TUBB6

Column: CAM4-15-e72427-s002.xls-Table_S4-Supplementary_Table_4_Gene_Selection_Frequencies_Across_1_000_Bootstrap_Resampling_Iterations
Genes (100): ACTL6A, AGO1, AGO4, AIP, ALOX12B, ANP32B, ARHGAP30, ASXL2, ATG4D, ATP5F1E, ATP5MJ, ATRAID, AXL, BATF, BICRAL, BNIPL, BRD4, CASP4, CASP9, CDH3, CHEK2, COX16, COXFA4, COXFA4L2, CSAD, DGCR8, DIPK2A, DRG1, DUS3L, EIF1, ELAVL1, EPS8L1, ERH, ETV5, FAM117B, FHL3, FOXP4, FSCN1, GPATCH8, GPSM3, HIVEP2, HSH2D, HTR7, IRF2BP1, KANSL1, KDM7A, LYPD3, LYPD5, MARCHF2, MARCHF8, MARF1, MRPL47, MSL2, MUTYH, NDUFV1, NFATC3, NLRC5, NUP210, PAN2, PES1, PHF6, PIK3R3, PLEK2, PLPP3, PRDM1, PREB, PREX1, PRKCSH, PUM2, RAB3D, RAB3IL1, RGS12, RHOG, RIBC2, RNF169, RPS26, SDSL, SIGIRR, SIX1, SLC15A3, SLC25A17, SLC44A4, SMARCA4, SNAP47, SNRPE, SOX21, SRRT, TAP1, TARBP1, TCHP, TET3, THSD1, TLCD1, TMED4, TRIM29, TTC13, TUBB, TUBB6, UTRN, ZNF747
